Paper: PMC8908661
Gene lists read by software from the paper's tables and supplementary files (Rummagene). Names were converted to human gene symbols, whatever the organism studied; row order is not kept.

Column: 12943_2022_1538_MOESM1_ESM.docx-0-Gene
Caption: Laboratories, Hercules, CA, USA. The data were analyzed using Bio-Rad CFX Manager™ Software version 3.**1**  Additional file 1: Table S1. Primers used in the study
Genes (6): CD80, INHBA, NR4A3, SLC2A3, TNF, TNFAIP6
